Gene lists read by software from the paper's tables and supplementary files (Rummagene). Names were converted to human gene symbols, whatever the organism studied; row order is not kept.

Genes (14): RNF213, NPTX1, CBX2, SLC26A11, CCDC40, EIF4A3, GAA, TBC1D16, CBX4, CBX8, RPTOR, ENPP7, CARD14, SGSH
Column: pone.0022542.s017.xls-Table_S4-Unnamed_3
Caption: consanguineous marriage, using two bacterial artificial chromosome (BAC) clones (bp 78194200–78238718 and bp 78345170–78450404) (**Table S4**)  Positional candidate genes in the 1.5 Mb locus on 17q25.3 (Map Viewer: Build 37.1).(XLS)  Click here for additional data file

Paper: PMC3140517
